Paper: PMC11909856
Source: Rummagene, which extracts columns of genes from supplementary tables. Genes are given as human symbols even where the study used another organism, and not in the table's order.

Column: 12885_2025_13883_MOESM1_ESM.docx-2-Gene
Genes (8): NKX2-1 GLS2 MYLIP FETUB PITX3 DKK1 ZNF493 VAX1
